Paper: PMC10591049
Source: Rummagene, which extracts columns of genes from supplementary tables. Genes are given as human symbols even where the study used another organism, and not in the table's order.

Column: mmc4.xlsx-TCGA_path_oncokb-Hugo_Symbol
Caption: of samples with at least one alteration in each of the 10 signaling pathways (**Table S4**)  Table S4. Gene list of the ten curated oncogenic signaling pathways, related to Figure 4
Genes (55): TCF7L2 PPP2R1A AXIN2 AMER1 MTOR ERRFI1 AXIN1 CHEK2 ERBB2 PIK3R3 SPEN RNF43 PIK3CA NOTCH3 TGFBR1 CREBBP NF1 EP300 FBXW7 FLT3 TGFBR2 RB1 TSC2 PIK3R2 LRP5 KRAS SMAD3 ATM BRAF TSC1 RET CTNNB1 SPRED1 RASA1 MGA STK11 CDKN2A DTX1 APC NRAS PTEN SMAD4 NCOR1 INPP4B SMAD2 ERBB3 CBL NOTCH1 ERF FAT1 LATS1 NF2 PTPN11 PIK3R1 TP53
